Paper: PMC2932868
Gene lists read by software from the paper's tables and supplementary files (Rummagene). Names were converted to human gene symbols, whatever the organism studied; row order is not kept.

Column: v1.xml-Table_2-Gene
Genes (39): ACD, ATM, BICD1, BLM, CLPTM1L, DDX1, DDX11, GAR1, MAD1L1, MEN1, MRE11, MYC, NBN, NHP2, PARP1, PARP2, PIF1, PINX1, POT1, PRKDC, RAD50, RAD51AP1, RAD51B, RAD51C, RAD51D, RAD54L, RECQL, RECQL4, RECQL5, RTEL1, TERF1, TERF2, TERF2IP, TERT, TINF2, TNKS, TNKS2, WRN, XRCC6
